Paper: PMC3659417
Gene lists read by software from the paper's tables and supplementary files (Rummagene). Names were converted to human gene symbols, whatever the organism studied; row order is not kept.

Column: mec0022-2106-SD4.xls-TableS2-Table_S2_List_of_primers_used_for_PCR_and_sequencing_of_mtDNA_fragments
Caption: added 10 individuals from three North American populations, which were also sequenced for COI (**Table S1**)
Genes (6): MT-ATP6, MT-CO1, MT-ND1, MT-ND2, MT-ND4, MT-ND5
